Paper: PMC11660932
Source: Rummagene, which extracts columns of genes from supplementary tables. Genes are given as human symbols even where the study used another organism, and not in the table's order.

Column: 41043_2024_Article_699.nxml-Table_6-Predicted_Interacting_proteins
Genes (9): MMAA, MTR, MMADHC, SHMT1, MTHFR, CBS, MTHFD1, LMBRD1, CYP4F8
